Source: Rummagene, which extracts columns of genes from supplementary tables. Genes are given as human symbols even where the study used another organism, and not in the table's order.

Genes (728): ABCA4, ABCA7, ABCB1, ABCC1, ABCD1, ABCD2, ACAN, ACE2, ACP5, ACTN4, ADA, ADCY7, ADGRF5, ADIPOQ, ADM2, ADORA3, ADRA2A, ADRB3, AEBP1, AFM, AGL, AKAP8, ALOX15, ALYREF, AMBP, ANGPTL2, ANKRD42, AOPEP, APLN, APOC2, APOH, APOL1, AQP4, ARF6, ARIH2, ARK2C, ATF3, ATG16L1, ATOH1, AXL, AZU1, B3GNT2, B4GALT1, BAG2, BAZ1A, BCAP31, BCHE, BCL10, BCL11B, BCL2A1, BCL2L1, BCL2L11, BCL2L14, BCL6, BCOR, BIRC2, BIRC3, BIRC5, BMPR1A, BPIFA1, BPNT1, BRD1, BRD2, BTG2, BTK, BTLA, C1QA, C1QTNF1, C1QTNF12, C3AR1, C5AR2, C7, C9, CACNA1A, CALCB, CARD11, CARD8, CASP4, CASP8, CBFA2T3, CBFB, CBX7, CCDC134, CCL22, CCL3L1, CCL3L3, CCL4, CCR6, CCR8, CD163, CD180, CD1D, CD209, CD244, CD274, CD276, CD300C, CD300LF, CD33, CD34, CD47, CD5L, CD69, CD7, CD70, CD72, CD80, CD8A, CD8B, CD9, CDK5, CDK5R1, CDKN2A, CDKN2C, CDX1, CDX2, CEACAM3, CEBPE, CERK, CERS5, CFLAR, CFP, CHADL, CHRNA1, CISH, CITED2, CLC, CLEC10A, CLEC11A, CLEC1B, CLEC4A, CLEC4D, CLEC6A, CLIC1, CLIC4, CMPK2, CNR2, COCH, COL2A1, COL6A3, CRHR2, CRY1, CRY2, CSF2, CSF3, CSF3R, CSK, CST3, CTCF, CTLA4, CTSC, CTSG, CTSV, CUBN, CXCL1, CXCL17, CXCL5, CXCL6, CXCR2, CYBA, CYCS, CYLD, CYP27B1, CYRIB, DAGLA, DGKA, DGKZ, DMD, DNAJA4, DNAJC14, DNASE2, DNMT3A, DOK1, DOK2, DOK3, DUSP1, DYSF, EGLN1, EGLN3, EIF2AK1, ELF1, ELN, ENPP2, ENTPD1, EOMES, ESR2, ETV6, F12, F13A1, FABP4, FANCA, FANCC, FAS, FAT1, FAU, FBXO8, FCER1A, FCER1G, FCER2, FCGR2B, FCMR, FES, FFAR3, FFAR4, FGA, FGG, FKBP4, FLI1, FLII, FLT3, FLT4, FNIP1, FOS, FOSL1, FOXO3, FOXO4, FOXP1, FPR2, FYB1, FYN, G6PC3, GABBR1, GABPB1, GALP, GAPDH, GAS6, GATA1, GATA3, GATM, GGCX, GHR, GHRHR, GHSR, GJA1, GJC1, GLI2, GNAI2, GNB1, GNB2, GNLY, GPBAR1, GPNMB, GPR18, GPR34, GPR84, GPSM3, GRIN1, GRK2, GRP, GSTP1, GUCY2C, GZMA, HADHA, HAND2, HAVCR2, HCAR1, HCK, HDAC11, HDAC2, HDLBP, HECTD3, HINT2, HLA-DQB1, HLA-E, HLF, HLX, HMGA1, HMOX1, HNF1B, HNRNPA0, HNRNPL, HNRNPLL, HNRNPU, HOOK3, HOXA3, HOXA7, HOXA9, HPGDS, HPSE, HPX, HRAS, HSD11B1, HSP90B1, HSPB1, HSPG2, HTR7, ICOS, ID2, ID3, IFIT2, IFNAR1, IFNL3, IFNLR1, IGBP1, IGFBP3, IL10, IL10RA, IL17C, IL17F, IL17RA, IL17RC, IL18R1, IL19, IL1R2, IL1RAP, IL23A, IL25, IL26, IL36B, IL36G, IL4I1, IL4R, IL9, ILRUN, INPP5D, IRAK1, IRAK2, IRF9, ISL1, ITGA1, ITGA4, ITGAD, ITGAE, ITGAX, ITGB1, ITGB2, ITGB7, JAGN1, JMJD1C, JUND, KCNQ4, KDM6B, KIR2DL4, KIT, KLF11, KLF2, KLF6, KLK5, KLRB1, KLRC1, KLRC2, KLRD1, KMT2C, KRAS, LAIR1, LAMA1, LAMA3, LAT, LAT2, LAYN, LBP, LCP2, LDB1, LDLR, LECT2, LEFTY2, LEP, LEPR, LGALS3BP, LGALS8, LGALS9, LGALS9B, LILRA2, LILRA3, LILRB3, LILRB4, LIPG, LITAF, LMAN1, LMO2, LPIN1, LPL, LRBA, LRP6, LRPAP1, LRRK2, LUM, LY6E, LY86, LY96, LYST, LYZ, MAGED1, MALT1, MAML1, MAP3K7, MAP3K8, MAPK1, MAPK8IP1, MARCHF3, MARCKS, MARCO, MBP, MBTD1, MCOLN2, MECP2, MED14, MEFV, MEIS1, MERTK, METRNL, MGLL, MICU1, MMD, MMP13, MRGPRX2, MSR1, MST1, MTA2, MTTP, MUC2, MVP, NAAA, NAB2, NAGLU, NAP1L2, NCF1, NCF4, NCOR1, NCOR2, NCR2, NCR3, NDFIP1, NEDD9, NEFL, NFAM1, NFATC1, NFATC3, NFE2, NFIA, NFKBIA, NFKBIE, NFKBIL1, NFKBIZ, NKX3-1, NLRC3, NLRC4, NLRC5, NLRP1, NLRP12, NLRP3, NOD1, NOS1, NOS2, NOS3, NOTCH1, NPM1, NPPA, NQO1, NR1H2, NR1H3, NR1H4, NR2C2, NR3C1, NR3C2, NR5A2, OCLN, ODC1, OGA, OLFM4, ORAI1, ORMDL3, OSCAR, OSTM1, P2RX4, P2RX7, P2RY12, PAFAH2, PBX1, PBX2, PCK1, PCSK1, PCSK9, PDCD4, PDE10A, PDE4B, PDK2, PDK4, PDLIM2, PDPK1, PECAM1, PELI1, PELI3, PEMT, PHLPP2, PIK3CD, PIK3CG, PILRA, PILRB, PIM3, PIP5K1B, PKNOX1, PLA2G2E, PLA2G4A, PLAAT3, PLAT, PLCE1, PLCG2, PLP1, PLTP, PON1, PON2, POPDC2, POU2AF1, POU4F1, PPIF, PPM1B, PRDM1, PRDX6, PRNP, PROC, PROCR, PRSS2, PRSS27, PRSS8, PRTN3, PSEN1, PSEN2, PSMD4, PTAFR, PTCH1, PTEN, PTGDR, PTGER4, PTGES, PTH1R, PTMA, PTPN1, PTPN11, PTPN2, PTPN22, PTPRC, PTPRCAP, PTPRH, PURA, PVALB, PYCARD, PYGO1, RAC2, RAG2, RAP1B, RARA, RASAL3, RASGRF2, RASGRP1, RASGRP4, RC3H1, RCAN1, RCAN2, RDH8, RGS1, RGS10, RHO, RIDA, RIF1, RIPK3, RLN2, RNASEL, RNF138, RNF31, RNF41, RSL1D1, RTKN, RUBCN, RUNX1, RUNX1T1, RXRA, RXRB, S100A8, S100A9, S100B, S1PR1, SARM1, SASH3, SATB1, SCARB1, SCD, SCNN1A, SDC1, SDC4, SELENOK, SELL, SERPINA1, SERPINA12, SFRP5, SGPP1, SH3RF1, SIGLEC11, SIRPA, SIRT4, SIT1, SLA2, SLAMF1, SLAMF9, SLC16A2, SLC16A3, SLC26A1, SLC4A1, SLC5A10, SLC6A14, SLC7A11, SLCO1B3, SLPI, SMPD2, SNCA, SNX17, SOD2, SOS1, SOX5, SPATA2, SPMAP1, SPN, SRXN1, SSB, ST14, ST6GALNAC2, STAB1, STAG2, STAR, STAT5A, STAT5B, STAT6, STC1, STIM1, STK3, STK38, STK4, STK40, STS, STX11, SUV39H1, SYK, TAC4, TACR1, TANK, TAP1, TARDBP, TBX21, TBX5, TCF12, TCL1A, TEK, TF, TGFBR2, TGIF1, THBD, THBS1, THRA, THRB, TICAM2, TIFA, TIMP1, TIPE2, TLE4, TLL1, TLR1, TLR10, TLR6, TNC, TNFAIP2, TNFAIP6, TNFAIP8, TNFRSF10A, TNFRSF12A, TNFRSF18, TNFRSF1A, TNFRSF25, TNFRSF4, TNFRSF8, TNFRSF9, TNFSF10, TNFSF14, TNFSF18, TNFSF4, TNFSF9, TNIP1, TPR, TRA, TRAF2, TRAFD1, TRAIP, TRAT1, TRB, TREM2, TRG, TRIM21, TRIM27, TRIM38, TRIM63, TRPA1, TRPM2, TSC22D3, TXK, TXN2, TYK2, TYRO3, TYSND1, UBE2J1, UCN, UCP1, UCP2, ULBP1, ULBP2, UNC93B1, VASP, VAV1, VCAN, VIP, VKORC1, WAS, WDR41, WDTC1, WNT5A, WWTR1, XCL1, XDH, XRCC6, ZBP1, ZBTB16, ZBTB7B, ZC3H12A, ZEB2, ZFPM1, ZNF140, ZNF281, ZNF426, ZNF433, ZXDC
Column: 12974_2020_2011_MOESM3_ESM.txt--Upstream_Regulator
Caption: background gene list. Expression data and analyses are provided in Tables S1, S2, and **S3**  Additional file 3: Table S3. Upstream regulators

Paper: PMC7656757
